Paper: PMC9691691
Source: Rummagene, which extracts columns of genes from supplementary tables. Genes are given as human symbols even where the study used another organism, and not in the table's order.

Column: Table_1.XLSX-Table_1-Unnamed_0; Table_1.XLSX-Table_3-Unnamed_0; Table_1.XLSX-Table_5-Seed; Table_1.XLSX-Table_6-Seed
Caption: set. The results indicated that there was a close correlation between them (Figure 1C; **Supplementary Table 1**)  Click here for additional data file
Genes (9): CDKN2A DLAT FDX1 GLS LIAS LIPT1 MTF1 PDHA1 PDHB

Column: Table_1.XLSX-Table_2-Unnamed_0
Caption: set. The results indicated that there was a close correlation between them (Figure 1C; **Supplementary Table 1**)  Click here for additional data file
Genes (23): ALKBH5 CBLL1 ELAVL1 FMR1 FTO HNRNPA2B1 HNRNPC IGF2BP1 IGF2BP2 IGF2BP3 LRPPRC METTL14 METTL3 RBM15 RBM15B VIRMA WTAP YTHDC1 YTHDC2 YTHDF1 YTHDF2 YTHDF3 ZC3H13

Column: Table_1.XLSX-Table_4-Seed
Caption: set. The results indicated that there was a close correlation between them (Figure 1C; **Supplementary Table 1**)  Click here for additional data file
Genes (8): CDKN2A DLAT FDX1 GLS LIAS MTF1 PDHA1 PDHB

Column: Table_1.XLSX-Table_5-TF
Caption: set. The results indicated that there was a close correlation between them (Figure 1C; **Supplementary Table 1**)  Click here for additional data file
Genes (93): ARID4B ATF1 ATF3 ATF4 BCL6 CREB3L1 CTBP2 CTCF ELF1 ELF3 ELK1 EZH2 FOSL1 FOXJ2 GABPA GATA1 GATA2 GATA4 GMEB2 GTF2E2 HBP1 HCFC1 HDGF HES1 HMG20B HNF4G ID3 IRF1 JUNB JUND KDM5A KDM5B KLF11 KLF13 KLF6 KLF7 KLF9 L3MBTL2 LEF1 MBD1 MBD4 MTA1 MTA2 MXD3 MXD4 MYBL2 MYC NCOR1 NFRKB NR2F2 NR2F6 NRF1 PHF8 PKNOX1 PPARG PRDM1 PRDM2 RAD51 RBBP5 RCOR2 RERE RXRB SAP30 SCRT2 SIN3A SMAD4 SMARCE1 SOX5 SP1 SSRP1 STAT1 SUPT5H SUZ12 TFDP1 THAP1 TRIM22 TRIM28 ZBTB11 ZBTB26 ZFP37 ZFX ZHX1 ZHX2 ZKSCAN1 ZNF197 ZNF2 ZNF382 ZNF394 ZNF407 ZNF423 ZNF589 ZNF71 ZNF76
